Paper: PMC10012538 (part 1 of 3)
Source: Rummagene, which extracts columns of genes from supplementary tables. Genes are given as human symbols even where the study used another organism, and not in the table's order.

Column: 12967_2023_4033_MOESM10_ESM.xlsx-Table_S1-Mitochondrial_Genes_n_2030
Caption: validation cohorts, GSE66229 and GSE15459, were applied in the present study (https://www.ncbi.nlm.nih.gov/geo/). In GSE15459, **10**  Additional file 10: Tables S1–S14. Table S1. The list of mitochondrial-related genes. Table S2. The list of carcinoma associated fibroblast up signatures (n=24). Table S3. The list of carcinoma associated fibroblast down signatures (n=24). Table S4. The list of ECM and Collagen signatures (n=225). Table S5. The list of matrisome signatures (1026). Table S6. The primer sequences. Table S7. The list of all DEGs in tumor and normal groups (n=2381). Table S8. The list of protein-coding DEGs in tumor and normal groups (n=2145). Table S9. The list of mitochondrial-related DEGs (n=183). Table S10. GO terms in tumor and normal groups. Table S11. KEGG terms in tumor and normal groups. Table 12. The list of DEGs in high and low risk groups (n=298). Table S13. GO terms in high and low risk groups. Table S14. KEGG terms in high and low risk groups
Genes (1987): AADAT AARS1 AARS2 AASS ABAT ABCA9 ABCB10 ABCB6 ABCB7 ABCB8 ABCD1 ABCD2 ABCD3 ABCE1 ABCF2 ABCG1 ABCG2 ABHD10 ABHD11 ABHD4 ABHD5 ABHD6 ABHD8 ABL1 ABLIM3 ACAA1 ACAA2 ACACA ACACB ACAD10 ACAD11 ACAD8 ACAD9 ACADL ACADM ACADS ACADSB ACADVL ACAT1 ACAT2 ACBD3 ACBD6 ACBD7 ACCS ACE ACE2 ACLY ACO1 ACO2 ACOD1 ACOT1 ACOT11 ACOT12 ACOT13 ACOT2 ACOT7 ACOT9 ACP6 ACSBG2 ACSF2 ACSF3 ACSL1 ACSL3 ACSL4 ACSL5 ACSL6 ACSM1 ACSM2A ACSM2B ACSM3 ACSM4 ACSM5 ACSM6 ACSS1 ACSS2 ACSS3 ACTR10 ADAM28 ADAP2 ADCK1 ADCK2 ADCK5 ADCY10 ADH5 ADHFE1 ADORA2A ADPRS ADSS2 AFG1L AFG2A AFG3L2 AGBL4 AGK AGMAT AGPAT4 AGPAT5 AGPS AGTPBP1 AGTR1 AGTR2 AGXT AGXT2 AHCYL1 AIFM1 AIFM2 AIFM3 AIM2 AIP AK2 AK3 AK4 AK9 AKAP1 AKAP10 AKAP8 AKR1B10 AKR1B15 AKR7A2 AKT1 AKT2 AKT3 ALAS1 ALAS2 ALB ALDH18A1 ALDH1B1 ALDH1L1 ALDH1L2 ALDH2 ALDH3A2 ALDH4A1 ALDH5A1 ALDH6A1 ALDH7A1 ALDH9A1 ALKBH1 ALKBH3 ALKBH7 ALOX12 AMACR AMBRA1 AMMECR1 AMT ANGEL2 ANK2 ANKRD37 ANTKMT ANXA1 ANXA6 AP3B1 APEX1 APEX2 APH1A APOO APOOL AQP8 ARAF ARF5 ARG1 ARG2 ARGLU1 ARID4B ARIH2 ARL2 ARL2BP ARL6IP5 ARMC1 ARMC10 ARMCX1 ARMCX2 ARMCX3 ARMCX6 ARMS2 ARRB2 ARSB ASAH2 ASB9 ASPNAT ASS1 ATAD1 ATAD3A ATAD3B ATAD3C ATCAY ATF2 ATG12 ATG13 ATG14 ATG2A ATG2B ATG3 ATG4D ATG5 ATG7 ATG9A ATG9B ATP13A2 ATP23 ATP2A1 ATP5F1A ATP5F1B ATP5F1C ATP5F1D ATP5F1E ATP5IF1 ATP5MC1 ATP5MC2 ATP5MC3 ATP5ME ATP5MF ATP5MF-PTCD1 ATP5MG ATP5MGL ATP5MJ ATP5MK ATP5PB ATP5PD ATP5PF ATP5PO ATP7A ATP7B ATPAF1 ATPAF2 ATPSCKMT ATXN3 AUH AURKAIP1 AVP AZIN2 BAD BAG3 BAG4 BAG5 BAK1 BAP1 BAX BBC3 BBOX1 BCAP31 BCAT1 BCAT2 BCKDHA BCKDHB BCKDK BCL2 BCL2A1 BCL2L1 BCL2L10 BCL2L11 BCL2L13 BCL2L2 BCLAF3 BCO2 BCS1L BDH1 BDNF BECN1 BHLHA15 BID BIK BLID BLOC1S1 BLOC1S2 BMF BNIP1 BNIP3 BNIP3L BOK BOLA1 BOLA3 BPHL BRAT1 BRD8 BRI3BP BRINP3 BSG BTD C10orf67 C10orf88 C11orf65 C14orf119 C15orf61 C15orf62 C19orf12 C1QBP C2orf69 C5orf63 C6orf136 C8orf82 C9orf72 CA5A CA5B CABS1 CALM1 CALM3 CAMK2A CAMK4 CAMKK2 CAMKMT CAPN1 CAPN10 CAPN2 CAPRIN2 CARD19 CARM1 CARS2 CASP1 CASP14 CASP2 CASP3 CASP4 CASP7 CASP8 CASP8AP2 CASP9 CASQ1 CAT CAV2 CAV3 CAVIN1 CBR3 CBR4 CCAR2 CCDC127 CCDC51 CCDC90B CCK CCL27 CCM2 CCN6 CCNB1 CCR7 CDC25C CDC37 CDK1 CDK5 CDK5RAP1 CDS2 CEBPA CEBPZOS CEND1 CEP89 CERT1 CFAP410 CFAP91 CGAS CHCHD1 CHCHD10 CHCHD2 CHCHD3 CHCHD4 CHCHD5 CHCHD6 CHCHD7 CHD9 CHDH CHKB CHPF CHPT1 CIAPIN1 CIBAR1 CIDEA CIDEB CISD1 CISD2 CISD3 CKMT1A CKMT1B CKMT2 CLIC1 CLIC4 CLN8 CLPB CLPP CLPX CLU CLUH CLYBL CMC1 CMC2 CMC4 CMPK2 CNP CNR1 COA1 COA3 COA4 COA5 COA6 COA7 COA8 COASY COL7A1 COMT COMTD1 COQ10A COQ10B COQ2 COQ3 COQ4 COQ5 COQ6 COQ7 COQ8A COQ8B COQ9 COX10 COX11 COX14 COX15 COX16 COX17 COX18 COX19 COX20 COX4I1 COX4I2 COX5A COX5B COX6A1 COX6A2 COX6B1 COX6B2 COX6C COX7A1 COX7A2 COX7A2L COX7B COX7B2 COX7C COX8A COX8C COXFA4 COXFA4L2 COXFA4L3 CPNE3 CPOX CPS1 CPT1A CPT1B CPT1C CPT2 CRAT CREB1 CREB3L4 CREBBP CREBZF CRLS1 CROT CRTC1 CRTC2 CRTC3 CRY1 CRYAB CRYZ CS CSKMT CSNK2A2 CTNS CTSK CTSL CTTN CWC15 CXADR CYB5A CYB5B CYB5R1 CYB5R3 CYBA CYBB CYC1 CYCS CYP11A1 CYP11B1 CYP11B2 CYP1A1 CYP1B1 CYP24A1 CYP27A1 CYP27B1 CYP27C1 CYP2D6 CYP2D7 CYP2E1 CYP2U1 CYRIB D2HGDH DAO DAOA DAP3 DARS2 DBI DBT DCAF8 DCAKD DCK DCN DCPS DCTPP1 DCXR DDAH2 DDHD1 DDHD2 DDIT3 DDIT4 DDX1 DDX21 DDX28 DDX6 DECR1 DEGS1 DELE1 DEPP1 DGAT2 DGLUCY DGUOK DHFR DHFR2 DHODH DHRS1 DHRS13 DHRS2 DHRS4 DHRS7B DHTKD1 DHX30 DHX32 DHX36 DIABLO DIMT1 DIP2A DISC1 DLAT DLD DLGAP5 DLST DMAC1 DMAC2 DMAC2L DMGDH DMPK DNA2 DNAJA1 DNAJA3 DNAJC11 DNAJC15 DNAJC19 DNAJC28 DNAJC30 DNAJC4 DNAJC5 DND1 DNLZ DNM1 DNM1L DNM2 DNM3 DNMT1 DOK7 DTYMK DUS2 DUSP18 DUSP21 DUT DYNLL1 DYNLT1 E2F1 EARS2 ECH1 ECHDC1 ECHDC2 ECHDC3 ECHS1 ECI1 ECI2 ECSIT EFHD1 EHHADH ELAC2 ELAVL1 ELK1 ELK3 ENDOG ENOSF1 ENY2 EP300 EPAS1 EPHA4 EPHX2 ERAL1 ERBB4 ERCC6L2 ERN1 ESR2 ESRRA ETFA ETFB ETFBKMT ETFDH ETFRF1 ETHE1 ETNPPL EXD2 EXOG EYA2 FABP1 FADS1 FAHD1 FAHD2A FAM110B FAM124B FAM162A FAM185A FANCG FARS2 FASN FASTK FASTKD1 FASTKD2 FASTKD3 FASTKD4 FASTKD5 FATE1 FBXL4 FBXO7 FBXW7 FDPS FDX1 FDX2 FDXR FECH FEN1 FEZ1 FGR FH FHIT FIBP FIS1 FKBP10 FKBP4 FKBP8 FLAD1 FLCN FLVCR1 FMC1 FNIP1 FOXK2 FOXO1 FOXO3 FOXRED1 FPGS FTH1 FTMT FUNDC1 FUNDC2 FUS FXN FYN FZD5 FZD9 G0S2 G6PD GABARAP GABARAPL1 GABARAPL2 GABPA GABPB1 GADD45GIP1 GARS1 GATB GATC GATD3 GATM GBA1 GCAT GCDH GCK GCKR GCLM GCSH GDAP1 GFER GFM1 GFM2 GGCT GHITM GIMAP8 GIT1 GJA1 GK GK2 GK5 GLDC GLOD4 GLRX2 GLRX5 GLS GLS2 GLUD1 GLUD2 GLUL GLYAT GLYATL1 GLYATL1B GLYATL2 GLYATL3 GLYCTK GNE GNPAT GNRH1 GOLPH3 GOT1 GOT2 GPAA1 GPAM GPAT2 GPD2 GPER1 GPN1 GPS2 GPT2 GPX1 GPX4 GRAMD4 GRHPR GRPEL1 GRPEL2 GRSF1 GSK3A GSK3B GSR GSTK1 GSTP1 GSTZ1 GTF3C4 GTPBP10 GTPBP3 GTPBP6 GTPBP8 GUF1 GUK1 GYG1 GZMB H6PD HADH HADHA HADHB HAGH HAO2 HAP1 HARS1 HARS2 HAUS3 HAX1 HCCS HCFC1 HCLS1 HDAC3 HDAC6 HDHD3 HDHD5 HEATR1 HEBP1 HEBP2 HELZ2 HEMK1 HGF HIBADH HIBCH HIF1A HIF3A HIGD1A HIGD1B HIGD1C HIGD2A HIGD2B HINT1 HINT2 HINT3 HIP1R HIVEP1 HJURP HK1 HK2 HK3 HKDC1 HLCS HMGA1 HMGCL HMGCS2 HMGN5 HOGA1 HPDL HPS4 HRK HS1BP3 HSCB HSD17B10 HSD17B12 HSD17B4 HSD17B8 HSD3B1 HSD3B2 HSDL1 HSDL2 HSP90AA1 HSP90AB1 HSPA13 HSPA1A HSPA1B HSPA1L HSPA4 HSPA5 HSPA9 HSPD1 HSPE1 HTATIP2 HTD2 HTRA2 HTT HUWE1 HYKK IAPP IARS2 IBA57 IDE IDH1 IDH2 IDH3A IDH3B IDH3G IDI1 IFI27 IFI27L1 IFI27L2 IFI6 IFIH1 IFIT2 IFIT3 IGF1 IKBKE IL1B IL6 ILF3 IMMP1L IMMP2L IMMT INF2 IQCN IREB2 IRF3 IRF7 IRGM ISCA1 ISCA2 ISCU ISOC2 IVD JARID2 JTB JUN KANK2 KARS1 KAT2A KCNJ11 KCNJ8 KDR KGD4 KIF1B KIFBP KLC2 KLK6 KMO KRAS KYAT1 KYAT3 KYNU L2HGDH LACTB LACTB2 LAP3 LARS2 LDHAL6B LDHB LDHD LEPROT LETM1 LETM2 LETMD1 LGALS3 LIAS LIG1 LIG3 LIPF LIPT1 LIPT2 LMAN1 LOC102724023 LONP1 LPIN1 LRPPRC LRRC10 LRRC59 LRRK1 LRRK2 LTAP1 LYN LYPLA1 LYPLAL1 LYRM1 LYRM2 LYRM4 LYRM7 LYRM9 MACC1 MACROD1 MAFF MAIP1 MALSU1 MAN2A1 MAOA MAOB MAP1B MAP1LC3A MAP1LC3B MAP1LC3B2 MAP1LC3C MAP1S MAP2K1 MAP2K2 MAPK1 MAPK10 MAPK11 MAPK12 MAPK14 MAPK3 MAPK8 MAPK8IP1 MAPK9 MAPT MARCHF5 MARK1 MARK2 MARS2 MAVS MCAT MCCC1 MCCC2 MCCD1 MCEE MCL1 MCRIP2 MCU MCUB MCUR1 MDH1 MDH2 ME1 ME2 ME3 MECR MED1 MEF2A MEF2C MEF2D METAP1D METTL15 METTL17 METTL4 METTL5 METTL8 MFF MFN1 MFN2 MGARP MGME1 MGST1 MGST3 MICALL2 MICOS10 MICOS13 MICU1 MICU2 MICU3 MID1IP1 MIEF1 MIEF2 MIGA1 MIGA2 MIMS1 MIMS2 MIPEP MISO1 MIX23 MLLT11 MLXIP MLYCD MMAA MMAB MMADHC MMP1 MMP2 MMP9 MMUT MOAP1 MOBP MOCS1 MPC1 MPC1L MPC2 MPG MPST MPV17 MPV17L MPV17L2 MRM1 MRM2 MRM3 MRPL1 MRPL10 MRPL11 MRPL12 MRPL13 MRPL14 MRPL15 MRPL16 MRPL17 MRPL18 MRPL19 MRPL2 MRPL20 MRPL21 MRPL22 MRPL23 MRPL24 MRPL27 MRPL28 MRPL3 MRPL30 MRPL32 MRPL33 MRPL34 MRPL35 MRPL36 MRPL37 MRPL38 MRPL39 MRPL4 MRPL40 MRPL41 MRPL42 MRPL43 MRPL44 MRPL45 MRPL46 MRPL47 MRPL48 MRPL49 MRPL50 MRPL51 MRPL52 MRPL53 MRPL54 MRPL55 MRPL57 MRPL58 MRPL9 MRPS10 MRPS11 MRPS12 MRPS14 MRPS15 MRPS16 MRPS17 MRPS18A MRPS18B MRPS18C MRPS2 MRPS21 MRPS22 MRPS23 MRPS24 MRPS25 MRPS26 MRPS27 MRPS28 MRPS30 MRPS31 MRPS33 MRPS34 MRPS35 MRPS5 MRPS6 MRPS7 MRPS9 MRRF MRS2 MSRA MSRB2 MSRB3 MSTO1 MT-ATP6 MT-ATP8 MT-CO1 MT-CO2 MT-CO3 MT-CYB MT-ND1 MT-ND2 MT-ND3 MT-ND4 MT-ND4L MT-ND5 MT-ND6 MTARC1 MTARC2 MTCH1 MTCH2 MTERF1 MTERF2 MTERF3 MTERF4 MTFMT MTFP1 MTFR1 MTFR1L MTFR2 MTG1 MTG2 MTHFD1 MTHFD1L MTHFD2 MTHFD2L MTHFS MTIF2 MTIF3 MTLN MTM1 MTO1 MTOR MTPAP MTRES1 MTRF1 MTRF1L MTRFR MTUS1 MTX1 MTX2 MTX3 MUL1 MUTYH MX1 MX2 MXD1 MYCBP MYEF2 MYG1 MYH14 MYH7 MYL10 MYO19 MYOC MYOM2 NACC2 NADK2 NAGS NAIF1 NAMPT NAPG NARS2 NAXD NAXE NBR1 NCBP1 NCOA1 NCOA2 NCOA6 NCOR1 NCSTN NDFIP2 NDRG4 NDUFA1 NDUFA10 NDUFA11 NDUFA12 NDUFA13 NDUFA2 NDUFA3 NDUFA5 NDUFA6 NDUFA7 NDUFA8 NDUFA9 NDUFAB1 NDUFAF1 NDUFAF2 NDUFAF3 NDUFAF4 NDUFAF5 NDUFAF6 NDUFAF7 NDUFAF8 NDUFB1 NDUFB10 NDUFB11 NDUFB2 NDUFB3 NDUFB4 NDUFB5 NDUFB6 NDUFB7 NDUFB8 NDUFB9 NDUFC1 NDUFC2 NDUFC2-KCTD14 NDUFS1 NDUFS2 NDUFS3 NDUFS4 NDUFS5 NDUFS6 NDUFS7 NDUFS8 NDUFV1 NDUFV2 NDUFV3 NEB NECTIN2 NEFL NENF NEU4 NFKB1 NFKB2 NFS1 NFU1 NGB NGDN NGRN NIF3L1 NIPSNAP1 NIPSNAP2 NIPSNAP3A NIPSNAP3B NIT1 NIT2 NLN NLRP5 NLRX1 NME1 NME2 NME3 NME4 NME6 NMNAT2 NMNAT3 NMT1 NNT NOA1 NOC3L NOCT NOD2 NOL3 NOL6 NOL7 NOS1 NOS1AP NOS3 NOX1 NOX4 NPEPPS NR1D1 NR3C1 NR4A1 NRDC NRF1 NRGN NRP1 NSUN2 NSUN3 NSUN4 NT5DC2 NT5DC3 NT5M NTHL1 NTSR1 NUBPL NUDT1 NUDT13 NUDT19 NUDT2 NUDT5 NUDT6 NUDT8 NUDT9 OAS1 OAT OCIAD1 OCIAD2 OGDH OGDHL OGG1 OGT OLFM4 OMA1 OPA1 OPA3 OPRD1 OPTN OSBPL1A OSGEPL1 OTC OXA1L OXCT1 OXCT2 OXLD1 OXNAD1 OXR1 OXSM P2RY1 P2RY12 P4HA1 PABPC5 PACS2 PAGE4 PAICS PAK5 PAM16 PANK2 PARG PARK7 PARL PARP1 PARP9 PARS2 PC PCBD2 PCCA PCCB PCF11 PCK1 PCK2 PCTP PDCD5 PDE12 PDE2A PDF PDHA1 PDHA2 PDHB PDHX PDK1 PDK2 PDK3 PDK4 PDP1 PDP2 PDPN PDPR PDSS1 PDSS2 PDZD8 PECR PEMT PERM1 PERP PET100 PET117 PEX11B PEX5 PFDN2 PFDN4 PGAM5 PGR PGRMC1 PGS1 PHB1 PHB2 PHYH PHYKPL PI4K2A PI4KB PICK1 PID1 PIF1 PIGBOS1 PIN1 PIN4 PINK1 PINX1 PIP5KL1 PISD PITRM1 PKM PLA2G2A PLA2G4A PLA2G4B PLA2G4C PLA2G4F PLA2G6 PLAUR PLD6 PLEKHN1 PLGRKT PLIN5 PLN PLPBP PLSCR3 PM20D1 PMAIP1 PMPCA PMPCB PNKD PNKP PNPLA4 PNPLA8 PNPO PNPT1 POLB POLDIP2 POLG POLG2 POLQ POLR1G POLRMT POU5F1 POU5F1B PPA2 PPARA PPARGC1A PPARGC1B PPIF PPM1B PPM1E PPM1K PPOX PPP1CC PPP1R13B PPP1R15A PPP2CA PPP2CB PPP2R1A PPP2R2B PPP2R3C PPP3CA PPP3CC PPP3R1 PPP6C PPRC1 PPTC7 PRDX2 PRDX3 PRDX4 PRDX5 PRDX6 PRELID1 PRELID2 PRELID3A PRELID3B PREPL PRIMPOL PRKAA1 PRKAA2 PRKAB1 PRKAB2 PRKACA PRKAG1 PRKAG2 PRKAG3 PRKCA PRKCD PRKCE PRKN PRMT6 PRODH PRODH2 PRORP PRSS35 PRXL2A PSEN1 PSEN2 PSMB4 PSMD10 PTCD1 PTCD2 PTCD3 PTEN PTGES2 PTGR3 PTPMT1 PTPN1 PTPN11 PTRH1 PTRH2 PTS PUS1 PUS10 PUSL1 PXMP2 PXMP4 PYCARD PYCR1 PYCR2 PYROXD2 PYURF QARS1 QDPR QRSL1 QTRT1 QTRT2 RAB11FIP3 RAB11FIP5 RAB24 RAB29 RAB32 RAB38 RAB3A RAB40AL RAB5IF RAC2 RACK1 RAD51 RAD51C RAF1 RANBP2 RAP1GDS1 RARS2 RB1 RB1CC1 RBFA RCC1L RDH13 RDH14 RECQL4 REEP1 RELA REXO2 RFK RGS2 RHBDD1 RHOT1 RHOT2 RHOU RIDA RIGI RIPK1 RMDN1 RMDN2 RMDN3 RMND1 RNASEH1 RNASEL RNASET2 RNF122 RNF144B RNF185 RNF186 RNF31 RNF41 RNF5 ROMO1 RPIA RPS27A RPS3 RPS6KA6 RPS6KB1 RPUSD3 RPUSD4 RRM2B RSAD1 RSAD2 RTL10 RTN4IP1 RUMY1 RXRA S1PR4 SACS SAE1 SAMM50 SARDH SARM1 SARS2 SCCPDH SCO1 SCO2 SCP2 SDHA SDHAF1 SDHAF2 SDHAF3 SDHAF4 SDHB SDHC SDHD SDR39U1 SDS SDSL SECISBP2 SELENOO SEPTIN4 SERAC1 SERHL2 SESN2 SETD9 SFN SFXN1 SFXN2 SFXN3 SFXN4 SFXN5 SGK1 SH3BP5 SH3GLB1 SHARPIN SHC1 SHMT2 SIAH3 SIRT1 SIRT2 SIRT3 SIRT4 SIRT5 SIRT7 SLC11A2 SLC19A3 SLC22A4 SLC22A5 SLC25A1 SLC25A10 SLC25A11 SLC25A12 SLC25A13 SLC25A14 SLC25A15 SLC25A16 SLC25A18 SLC25A19 SLC25A2 SLC25A20 SLC25A21 SLC25A22 SLC25A23 SLC25A24 SLC25A25 SLC25A26 SLC25A27 SLC25A28 SLC25A29 SLC25A3 SLC25A30 SLC25A31 SLC25A32 SLC25A33 SLC25A34 SLC25A35 SLC25A36 SLC25A37 SLC25A38 SLC25A39 SLC25A4 SLC25A40 SLC25A41 SLC25A42 SLC25A43 SLC25A44 SLC25A45 SLC25A46 SLC25A47 SLC25A48 SLC25A5 SLC25A51 SLC25A52 SLC25A53 SLC25A6 SLC27A1 SLC27A3 SLC2A1 SLC2A4 SLC30A9 SLC34A1 SLC35F6 SLC39A8 SLC3A1 SLC44A1 SLC44A2 SLC4A5 SLC8A1 SLC8A3 SLC8B1 SLC9A1 SLC9B2 SLIRP SLIT3 SMARCD3 SMCP SMDT1 SMIM20 SMIM8 SMURF1 SNAP23 SNAP29 SNCA SND1 SNN SNPH SOD1 SOD2 SORD SOX10 SOX4 SP1 SP140 SPART SPAST SPATA18 SPATA19 SPATA20 SPATA7 SPG7 SPHK2 SPHKAP SPIRE1 SPNS1 SPR SPRYD4 SPTLC2 SQOR SQSTM1 SRC SREBF1 SREBF2 SRI SSBP1 STAP1 STAR STARD13 STARD3 STARD7 STAT2 STING1 STK11 STMP1 STOM STOML2 STOX1 STPG1 STX17 STXBP1 STYXL1 SUCLA2 SUCLG1 SUCLG2 SUGCT SUOX SUPV3L1 SURF1 SYBU SYNE2 SYNJ2BP TACO1 TAMM41 TARDBP TARS2 TAT TBK1 TBL1X TBL1XR1 TCAIM TCHP TCL1A TDRD7 TDRKH TEFM TERT TEX10 TFAM TFAP2C TFAP4 TFB1M TFB2M TFDP1 TFDP2 TFRC TGM2 TGS1 TH THEM4 THEM5 THG1L THNSL1 THOP1 THRSP TICAM1 TIGAR TIMCC TIMM10 TIMM10B TIMM13 TIMM17A TIMM17B TIMM21 TIMM22 TIMM23 TIMM23B TIMM29 TIMM44 TIMM50 TIMM8A TIMM8B TIMM9 TIMMDC1 TK2 TLE6 TLR3 TLR7 TMBIM6 TMEM102 TMEM11 TMEM126A TMEM126B TMEM135 TMEM143 TMEM14A TMEM14B TMEM14C TMEM177 TMEM186 TMEM205 TMEM65 TMEM70 TMEM71 TMEM8B TMLHE TMPRSS2 TMX2 TNFRSF1A TNFSF10 TNRC18 TOMM20 TOMM20L TOMM22 TOMM34 TOMM40 TOMM40L TOMM5 TOMM6 TOMM7 TOMM70 TOP1MT TOP3A TP53 TP53AIP1 TP53BP2 TP63 TP73 TPPP TRAF3 TRAF3IP3 TRAF6 TRAK1 TRAK2 TRAP1 TREM2 TRIAP1 TRIM14 TRIM31 TRIM39 TRIT1 TRMT1 TRMT10A TRMT10B TRMT10C TRMT2B TRMT5 TRMT61B TRMU TRNT1 TRUB1 TRUB2 TSC2 TSFM TSPO TSPOAP1 TST TSTD1 TSTD3P TTC19 TTN TUFM TUSC2 TUSC3 TWNK TXN2 TXNIP TXNRD1 TXNRD2 TXNRD3 TYMP TYMS UBA1 UBA52 UBB UBC UBE2D3 UBE2J2 UBE2L3 UBIAD1 UBL4B UBL5 UCP1 UCP2 UCP3 ULK1 UNG UQCC1 UQCC2 UQCC3 UQCC4 UQCC6 UQCR10 UQCR11 UQCRB UQCRC1 UQCRC2 UQCRFS1 UQCRH UQCRHL UQCRQ URI1 UROS USP15 USP30 USP36 USP46 USP48 UXT VAMP1 VARS2 VASN VAT1 VCP VDAC1 VDAC2 VDAC3 VHL VPS11 VPS13A VPS13C VPS13D VPS35 VRK2 VWA8 WARS2 WASF1 WDR26 WDR35 WDR45 WDR45B WDR81 WDR93 WIPI1 WIPI2 WWOX XAF1 XPC XPNPEP3 XRCC3 YARS2 YBEY YJEFN3 YKT6 YME1L1 YRDC YWHAB YWHAE YWHAG YWHAH YWHAQ YWHAZ ZBED3 ZBTB6 ZDHHC6 ZDHHC8 ZFYVE1 ZMIZ2 ZNF205 ZNF217

Column: 12967_2023_4033_MOESM10_ESM.xlsx-Table_S2-Carcinoma_Associated_Fibroblast_Up_Signatures_n_24_GSEA_MISHRA_CARCINOMA_ASSOCIATED_FIBROBLAST_UP
Genes (24): BEX5 CA12 CCL2 COL6A1 COL6A2 CTHRC1 CTSK EGR1 FGR FOS FXYD3 GEM HBA2 KRT17 MMP9 PDGFA PDGFRB PLAU RAB3B SESN2 TCN1 THY1 TMEM156 TNC

Column: 12967_2023_4033_MOESM10_ESM.xlsx-Table_S3-Carcinoma_Associated_Fibroblast_Down_Signatures_n_24_GSEA_MISHRA_CARCINOMA_ASSOCIATED_FIBROBLAST_DN
Genes (24): BDNF C1S CAT CD24 CD55 CTSA FTL HGF HSPA1A ID2 JUP KRT14 KRT18 KRT19 KRT7 KRT8 MAN2B1 MET MFAP4 MGST1 RARRES2 SFRP2 SPINT2 TCEAL1

Column: 12967_2023_4033_MOESM10_ESM.xlsx-Table_S4-ECM_and_Collagen_Signatures_n_225_GSEA_ECM_and_collagens_MODULE_47
Genes (223): ACTA2 ACTG2 ACTN1 ADAM9 ADAMTS1 ADNP AEBP1 AKR1C1 ALDH1A3 ALPK2 APOA1 AQP1 BAALC BASP1 BGN BMP1 BST1 C1R C1S CALD1 CALU CAVIN1 CCN2 CD34 CD99 CDH11 CDH5 CDKN1A CFHR1 CKAP4 CLEC3B CLIP3 CNN1 CNN2 CNN3 COL12A1 COL15A1 COL16A1 COL18A1 COL1A1 COL1A2 COL3A1 COL4A1 COL4A2 COL5A2 COL6A1 COL6A2 COL6A3 COLEC12 COPE CRISPLD2 CRYAB CTSE CTSK CXCL12 CXCR4 CYP1B1 DAB2 DDR2 DENND4B DES DKK3 DMRT2 DPYSL3 ECM1 EDNRA EGLN3 EHF ELOA EML1 EMP3 ENPEP F2R FAP FBLN1 FBLN2 FBN1 FGF12 FGFR1 FILIP1L FLII FN1 FPR1 FRZB FYTTD1 FZD7 G0S2 GAS1 GAS6 GJA1 GJB2 GNG11 GSDME HIF1A HNMT HOXA5 HSD17B6 HTRA1 ID3 IGFBP3 IGFBP4 IGFBP7 IGFLR1 IL6 INHBA ISLR ITGB5 JAM3 JUN KCNK2 KDELR3 LAMB1 LDB2 LGALS1 LMCD1 LOX LOXL1 LOXL2 LRP1 LRRC32 LTBP1 LTBP2 LUM MAF MAP1B MARCKS MCAM MFAP2 MLLT11 MMD MMP11 MMP2 MOXD1 MRC2 MXRA5 MYL9 MYLK NAA11 NBL1 NDUFAF3 NNMT NOTCH3 NRN1 P4HA1 PALLD PAMR1 PCOLCE PDGFRA PDGFRB PDGFRL PDPN PECAM1 PFKFB3 PHLDB1 PKIB PLAGL1 PLAU PLAUR PLOD1 PLPP2 PLTP PLXND1 PMEPA1 PMP22 POSTN PPIC PRELP PRR16 PSG5 PTGIS PTN RAB31 RARRES2 RGS16 RGS5 RPS6KC1 S1PR1 SCG2 SCG5 SELENOP SEMA3C SERPINE1 SERPINF1 SERPING1 SERPINH1 SGCE SH3BP4 SIRT3 SLIT2 SMTN SPANXA1 SPARC SPOCK1 SPON1 SRGN ST7L SV2B TAGLN TCF4 TEK TENM2 TGFBI THBS1 THBS2 THSD7A THY1 TIE1 TIMP3 TM7SF3 TMEM47 TNC TNFAIP6 TNFRSF11B TPM1 VAV3 VCAN VGLL4 VIM VWF WDTC1 WWTR1 ZEB1 ZNF521

Column: 12967_2023_4033_MOESM10_ESM.xlsx-Table_S5-Matrisome_Signature_n_1026_GSEA_NABA_MATRISOME
Genes (1022): A2M A2ML1 ABI3BP ACAN ADAM10 ADAM11 ADAM12 ADAM15 ADAM17 ADAM18 ADAM19 ADAM2 ADAM20 ADAM21 ADAM22 ADAM23 ADAM28 ADAM29 ADAM30 ADAM32 ADAM33 ADAM7 ADAM8 ADAM9 ADAMDEC1 ADAMTS1 ADAMTS10 ADAMTS12 ADAMTS13 ADAMTS14 ADAMTS15 ADAMTS16 ADAMTS17 ADAMTS18 ADAMTS19 ADAMTS2 ADAMTS20 ADAMTS3 ADAMTS4 ADAMTS5 ADAMTS6 ADAMTS7 ADAMTS8 ADAMTS9 ADAMTSL1 ADAMTSL2 ADAMTSL3 ADAMTSL4 ADAMTSL5 ADIPOQ AEBP1 AGRN AGT AMBN AMBP AMELX AMELY AMH ANGPT1 ANGPT2 ANGPT4 ANGPTL1 ANGPTL2 ANGPTL3 ANGPTL4 ANGPTL5 ANGPTL6 ANGPTL7 ANOS1 ANXA1 ANXA10 ANXA11 ANXA13 ANXA2 ANXA3 ANXA4 ANXA5 ANXA6 ANXA7 ANXA8 ANXA8L1 ANXA9 AREG ARTN ASPN ASTL BCAN BDNF BGLAP BGN BMP1 BMP10 BMP15 BMP2 BMP3 BMP4 BMP5 BMP6 BMP7 BMP8A BMP8B BMPER BRINP2 BRINP3 BSPH1 BTC C17orf58 C1QA C1QB C1QC C1QL1 C1QL2 C1QL3 C1QL4 C1QTNF1 C1QTNF2 C1QTNF3 C1QTNF4 C1QTNF5 C1QTNF6 C1QTNF7 C1QTNF8 C1QTNF9 C1QTNF9B CBLN1 CBLN2 CBLN3 CBLN4 CCBE1 CCL1 CCL11 CCL13 CCL14 CCL15 CCL16 CCL17 CCL18 CCL19 CCL2 CCL20 CCL21 CCL22 CCL23 CCL24 CCL25 CCL26 CCL27 CCL28 CCL3 CCL3L3 CCL4 CCL4L2 CCL5 CCL7 CCL8 CCN1 CCN2 CCN3 CCN4 CCN5 CCN6 CD109 CD209 CDCP2 CELA1 CELA2A CELA2B CELA3A CELA3B CFC1 CFC1B CHAD CHADL CHRD CHRDL1 CHRDL2 CILP CILP2 CLC CLCF1 CLEC10A CLEC11A CLEC12A CLEC12B CLEC14A CLEC17A CLEC18A CLEC18B CLEC18C CLEC19A CLEC1A CLEC1B CLEC2A CLEC2B CLEC2D CLEC2L CLEC3A CLEC3B CLEC4A CLEC4C CLEC4D CLEC4E CLEC4F CLEC4G CLEC4M CLEC5A CLEC6A CLEC7A CLEC9A CNTF COCH COL10A1 COL11A1 COL11A2 COL12A1 COL13A1 COL14A1 COL15A1 COL16A1 COL17A1 COL18A1 COL19A1 COL1A1 COL1A2 COL20A1 COL21A1 COL22A1 COL23A1 COL24A1 COL25A1 COL26A1 COL27A1 COL28A1 COL2A1 COL3A1 COL4A1 COL4A2 COL4A3 COL4A4 COL4A5 COL4A6 COL5A1 COL5A2 COL5A3 COL6A1 COL6A2 COL6A3 COL6A5 COL6A6 COL7A1 COL8A1 COL8A2 COL9A1 COL9A2 COL9A3 COLEC10 COLEC11 COLEC12 COLQ COMP CPAMD8 CPN2 CRELD1 CRELD2 CRHBP CRIM1 CRIPTO CRISPLD1 CRISPLD2 CRLF1 CRLF3 CRNN CSF1 CSF2 CSF3 CSH1 CSH2 CSHL1 CSPG4 CSPG5 CST1 CST11 CST2 CST3 CST4 CST5 CST6 CST7 CST8 CST9 CST9L CSTA CSTB CSTL1 CTF1 CTHRC1 CTSA CTSB CTSC CTSD CTSE CTSF CTSG CTSH CTSK CTSL CTSO CTSS CTSV CTSW CTSZ CX3CL1 CXCL1 CXCL10 CXCL11 CXCL12 CXCL13 CXCL14 CXCL2 CXCL3 CXCL5 CXCL6 CXCL8 CXCL9 DCN DHH DMBT1 DMP1 DPT DSPP EBI3 ECM1 ECM2 EDA EDIL3 EFEMP1 EFEMP2 EGF EGFL6 EGFL7 EGFL8 EGFLAM EGLN1 EGLN2 EGLN3 ELANE ELFN1 ELFN2 ELN ELSPBP1 EMCN EMID1 EMILIN1 EMILIN2 EMILIN3 EPGN EPO EPYC EREG ESM1 EYS F10 F12 F13A1 F13B F2 F7 F9 FAM20A FAM20B FAM20C FASLG FBLN1 FBLN2 FBLN5 FBLN7 FBN1 FBN2 FBN3 FCN1 FCN2 FCN3 FGA FGB FGF1 FGF10 FGF11 FGF12 FGF13 FGF14 FGF16 FGF17 FGF18 FGF19 FGF2 FGF20 FGF21 FGF22 FGF23 FGF3 FGF4 FGF5 FGF6 FGF7 FGF8 FGF9 FGFBP1 FGFBP2 FGFBP3 FGG FGL1 FGL2 FLG FLG2 FLT3LG FMOD FN1 FNDC1 FNDC7 FNDC8 FRAS1 FREM1 FREM2 FREM3 FRZB FST FSTL1 FSTL3 GAS6 GDF1 GDF10 GDF11 GDF15 GDF2 GDF3 GDF5 GDF6 GDF7 GDF9 GDNF GH1 GH2 GLDN GPC1 GPC2 GPC3 GPC4 GPC5 GPC6 GREM1 GRIFIN HABP2 HAPLN1 HAPLN2 HAPLN3 HAPLN4 HBEGF HCFC1 HCFC2 HGF HGFAC HHIP HMCN1 HMCN2 HMSD HPSE HPSE2 HPX HRG HRNR HSPG2 HTRA1 HTRA3 HTRA4 HYAL1 HYAL2 HYAL3 HYAL4 IBSP IFNA1 IFNA10 IFNA13 IFNA14 IFNA16 IFNA17 IFNA2 IFNA21 IFNA4 IFNA5 IFNA6 IFNA7 IFNA8 IFNB1 IFNE IFNG IFNK IFNW1 IGF1 IGF2 IGFALS IGFBP1 IGFBP2 IGFBP3 IGFBP4 IGFBP5 IGFBP6 IGFBP7 IGFBPL1 IGSF10 IHH IL10 IL11 IL12A IL12B IL13 IL15 IL16 IL17A IL17B IL17C IL17D IL17F IL18 IL19 IL1A IL1B IL1RN IL2 IL20 IL22 IL23A IL24 IL25 IL26 IL3 IL34 IL36A IL36B IL36G IL36RN IL37 IL38 IL4 IL5 IL6 IL7 IL9 IMPG1 IMPG2 INHA INHBA INHBB INHBC INHBE INS INS-IGF2 INSL3 INSL5 INSL6 INTS14 INTS6L ISM1 ISM2 ITIH1 ITIH2 ITIH3 ITIH4 ITIH5 ITIH6 ITLN1 ITLN2 KAZALD1 KCP KERA KITLG KNG1 KY LAMA1 LAMA2 LAMA3 LAMA4 LAMA5 LAMB1 LAMB2 LAMB3 LAMB4 LAMC1 LAMC2 LAMC3 LEFTY1 LEFTY2 LEP LGALS1 LGALS12 LGALS13 LGALS14 LGALS16 LGALS2 LGALS3 LGALS4 LGALS7 LGALS8 LGALS9 LGALS9B LGALS9C LGALSL LGI1 LGI2 LGI3 LGI4 LIF LMAN1 LMAN1L LOX LOXL1 LOXL2 LOXL3 LOXL4 LPA LRG1 LTA LTB LTBP1 LTBP2 LTBP3 LTBP4 LUM MASP1 MASP2 MATN1 MATN2 MATN3 MATN4 MBL2 MDK MEGF10 MEGF11 MEGF6 MEGF8 MEGF9 MEP1A MEP1B MEPE MFAP1 MFAP2 MFAP3 MFAP4 MFAP5 MFGE8 MGP MMP1 MMP10 MMP11 MMP12 MMP13 MMP14 MMP15 MMP16 MMP17 MMP19 MMP2 MMP20 MMP21 MMP23B MMP24 MMP25 MMP26 MMP27 MMP28 MMP3 MMP7 MMP8 MMP9 MMRN1 MMRN2 MST1 MSTN MUC1 MUC12 MUC13 MUC15 MUC16 MUC17 MUC19 MUC2 MUC20 MUC21 MUC22 MUC3A MUC4 MUC5AC MUC5B MUC6 MUC7 MUCL1 MXRA5 NCAN NDNF NELL1 NELL2 NGF NGLY1 NID1 NID2 NODAL NPNT NRG1 NRG2 NRG3 NRG4 NRTN NTF3 NTF4 NTN1 NTN3 NTN4 NTN5 NTNG1 NTNG2 NYX OGFOD1 OGFOD2 OGN OIT3 OMD OPRPN OPTC OSM OTOG OTOL1 OVGP1 P3H1 P3H2 P3H3 P4HA1 P4HA2 P4HA3 P4HTM PAMR1 PAPLN PAPPA PAPPA2 PARM1 PCOLCE PCOLCE2 PCSK5 PCSK6 PDGFA PDGFB PDGFC PDGFD PF4 PF4V1 PGF PI3 PIK3IP1 PLAT PLAU PLG PLOD1 PLOD2 PLOD3 PLXDC1 PLXDC2 PLXNA1 PLXNA2 PLXNA3 PLXNA4 PLXNB1 PLXNB2 PLXNB3 PLXNC1 PLXND1 PODN PODNL1 POMZP3 POSTN PPBP PRELP PRG2 PRG3 PRG4 PRL PRSS1 PRSS12 PRSS2 PRSS3 PSPN PTN PXDN PXDNL PZP REG1A REG1B REG3A REG3G REG4 RELN RPTN RSPO1 RSPO2 RSPO3 RSPO4 S100A1 S100A10 S100A11 S100A12 S100A13 S100A14 S100A16 S100A2 S100A3 S100A4 S100A5 S100A6 S100A7 S100A7A S100A8 S100A9 S100B S100G S100P S100Z SBSPON SCUBE1 SCUBE2 SCUBE3 SDC1 SDC2 SDC3 SDC4 SEMA3A SEMA3B SEMA3C SEMA3D SEMA3E SEMA3F SEMA3G SEMA4A SEMA4B SEMA4C SEMA4D SEMA4F SEMA4G SEMA5A SEMA5B SEMA6A SEMA6B SEMA6C SEMA6D SEMA7A SERPINA1 SERPINA10 SERPINA11 SERPINA12 SERPINA2 SERPINA3 SERPINA4 SERPINA5 SERPINA6 SERPINA7 SERPINA9 SERPINB1 SERPINB10 SERPINB11 SERPINB12 SERPINB13 SERPINB2 SERPINB3 SERPINB4 SERPINB5 SERPINB6 SERPINB7 SERPINB8 SERPINB9 SERPINC1 SERPIND1 SERPINE1 SERPINE2 SERPINE3 SERPINF1 SERPINF2 SERPING1 SERPINH1 SERPINI1 SERPINI2 SFRP1 SFRP2 SFRP4 SFRP5 SFTA2 SFTPA1 SFTPA2 SFTPB SFTPC SFTPD SHH SLIT1 SLIT2 SLIT3 SLPI SMOC1 SMOC2 SNED1 SPAM1 SPARC SPARCL1 SPOCK1 SPOCK2 SPOCK3 SPON1 SPON2 SPP1 SRGN SRPX SRPX2 ST14 SULF1 SULF2 SVEP1 TCHH TCHHL1 TECTA TECTB TGFA TGFB1 TGFB2 TGFB3 TGFBI TGM1 TGM2 TGM3 TGM4 TGM5 TGM6 TGM7 THBS1 THBS2 THBS3 THBS4 THPO THSD4 TIMP1 TIMP2 TIMP3 TIMP4 TINAG TINAGL1 TLL1 TLL2 TMPRSS15 TNC TNF TNFAIP6 TNFSF10 TNFSF11 TNFSF12 TNFSF13 TNFSF13B TNFSF14 TNFSF15 TNFSF18 TNFSF4 TNFSF8 TNFSF9 TNN TNR TNXB TPO TSKU TSPEAR USH2A VCAN VEGFA VEGFB VEGFC VEGFD VIT VTN VWA1 VWA2 VWA3A VWA3B VWA5A VWA5B1 VWA5B2 VWA7 VWC2 VWC2L VWCE VWDE VWF WFIKKN1 WFIKKN2 WIF1 WNT1 WNT10A WNT10B WNT11 WNT16 WNT2 WNT2B WNT3 WNT3A WNT4 WNT5A WNT5B WNT6 WNT7A WNT7B WNT8A WNT8B WNT9A WNT9B XCL1 XCL2 ZFP91 ZP1 ZP2 ZP3 ZP4 ZPLD1
